Paper: PMC5934482
Source: Rummagene, which extracts columns of genes from supplementary tables. Genes are given as human symbols even where the study used another organism, and not in the table's order.

Column: fimmu-09-00903.nxml--Unnamed_0
Caption: the supernatants from depletion experiments (see above) are summarized in Figure 2 and Table **1**  Summary of impact of cell depletions on supernatant cytokines and chemokines from Mycobacterium tuberculosis-infected bloodCD4VEGFTNFIFN-αIL-8IL-7IL-6IL-2RIL-1RAIL-1βIL-12p40p70FGFbEotaxinEQFCXCL10CCL5CCL4CCL3CCL2
Genes (10): IL7 CCL3 CCL4 VEGFA CCL5 CXCL10 TNF IL6 CD4 CCL2

Column: Table_1.docx-0-Analyte
Caption: Click here for additional data file
Genes (8): CXCL10 HGF CCL5 IL10 IL7 CCL3 TNF CCL2
